Paper: PMC13735715
Gene lists read by software from the paper's tables and supplementary files (Rummagene). Names were converted to human gene symbols, whatever the organism studied; row order is not kept.

Column: DataSheet1.pdf-0-CD19
Genes (8): NCAM1, CD8A, CD14, PTPRC, CD27, FCGR3B, CD4, SDC1
